Gene lists read by software from the paper's tables and supplementary files (Rummagene). Names were converted to human gene symbols, whatever the organism studied; row order is not kept.

Genes (31): E2F4 FTH1 CAPN2 ADM ESRRA FOSL2 HLA-B FKBP1A EPHA2 ELF4 CAST HLA-C RHOG PTK2B DIAPH1 ASPH UPP1 ZFP36L1 EPAS1 CD63 ELF3 ACTN1 ARSB SFN C5 FKBP2 ETV4 ETV5 GADD45A GNAI2 NQO1
Column: oncotarget-05-7342-s002.xlsx-Sheet1-Table_S2
Caption: test. The genes that make up of the various signatures can be found in **Supplemental Table 2**

Genes (32): ACTN1 ALAS1 BPHL UPP1 ARHGAP4 ATP2B4 STS PARP4 ATF3 B2M ATOX1 TLE5 ANXA1 APP FMNL1 ATP1B3 BCKDHB RAF1 ALDH7A1 ACYP1 ADM ANXA4 AK2 ABCA1 ADGRB2 ALPP ASAH1 ABCD1 BPGM DST BST2 ADD3
Column: oncotarget-05-7342-s002.xlsx-Sheet1-Unnamed_1
Caption: test. The genes that make up of the various signatures can be found in **Supplemental Table 2**

Genes (19): ZNF106 KANK1 PHLDA1 S100A6 DUSP4 SPRY2 TRIB2 DUSP6 UPP1 SERPINB1 LZTS1 ELF1 MAP2K3 ETV5 SLCO4A1 LGALS3 FXYD5 PROS1 ETV4
Column: oncotarget-05-7342-s002.xlsx-Sheet1-Unnamed_2
Caption: test. The genes that make up of the various signatures can be found in **Supplemental Table 2**

Genes (29): CREM MAP3K8 PTGS2 HBEGF CEBPD DNAJB9 NR4A3 CXCL8 CXCL2 TRIB1 MYCN RCAN1 APOLD1 THBD F3 NDRG1 IGFBP3 CXCL3 NR4A2 ATF3 UPP1 NR4A1 EGR3 FOSB CITED2 VEGFA PER1 ADAMTS1 NFKBIZ
Column: oncotarget-05-7342-s002.xlsx-Sheet1-Unnamed_3
Caption: test. The genes that make up of the various signatures can be found in **Supplemental Table 2**

Genes (13): SLC16A3 PLOD1 NDRG1 RRAGD ADM GAL FABP5 DDIT4 UCHL1 FLVCR2 ANGPTL4 UPP1 VEGFA
Column: oncotarget-05-7342-s002.xlsx-Sheet1-Unnamed_4
Caption: test. The genes that make up of the various signatures can be found in **Supplemental Table 2**

Genes (25): PLIN2 NDRG1 TNFAIP3 PGK1 CXCL8 ARRDC3 UPP1 VEGFA ADM BHLHE40 GPRC5A SERPINE1 P4HA2 SLC2A3 GBE1 HK2 CALD1 PDK1 LOX ZNF395 HILPDA ANGPTL4 ADSS1 CXCL3 CA12
Column: oncotarget-05-7342-s002.xlsx-Sheet1-Unnamed_5
Caption: test. The genes that make up of the various signatures can be found in **Supplemental Table 2**

Genes (23): CFLAR IL4R BCL2A1 NCF2 IER3 BCL2L1 SMAD7 SDC4 CCL3 IL6 JUNB ADGRE1 TRAF1 IRF1 VIM UPP1 FAS TNFAIP3 TNIP2 RFTN1 CD40 NFKBIA CCR7
Column: oncotarget-05-7342-s002.xlsx-Sheet1-Unnamed_6
Caption: test. The genes that make up of the various signatures can be found in **Supplemental Table 2**

Genes (18): PTGS2 FOSL1 PTGER4 SERPINB2 MMP13 CD44 HMGA2 IVL EREG SPP1 FGF2 ERRFI1 SPRR1A HBEGF UPP1 EGR2 PRKG2 SGK1
Column: oncotarget-05-7342-s002.xlsx-Sheet1-Unnamed_7
Caption: test. The genes that make up of the various signatures can be found in **Supplemental Table 2**

Genes (21): ACTR3 PSD SGSM2 RBMY1A1 KIF18A MCM6 KIF5C SYNC RALA NCOR1 ASPM SIRT3 NEK2 RRM2 BUB1B UPP1 DRC3 MCM5 AURKA NUSAP1 MED29
Column: oncotarget-05-7342-s002.xlsx-Sheet1-Unnamed_8
Caption: test. The genes that make up of the various signatures can be found in **Supplemental Table 2**

Genes (30): SLC6A8 MYBBP1A NHERF2 SCARA3 SSPN SARDH COL13A1 TPPP PLK2 BCAM PLXNB3 AKAP9 MAP2K6 RGS12 KCNQ1 PDXK MARK4 EGR2 TNK2 ZNF185 ISCU UPP1 NT5E IRF6 ABCB6 IL6R RPL11 LTB4R FEZ1 STK24
Column: oncotarget-05-7342-s002.xlsx-Sheet1-Unnamed_9
Caption: test. The genes that make up of the various signatures can be found in **Supplemental Table 2**

Genes (19): UPP1 BHLHE40 EIF4G1 HMGA2 RRM2 RWDD1 SLC20A1 BCAT1 GTPBP4 CACYBP PMEPA1 EEF1E1 EIF5 SYNCRIP GEMIN6 PTP4A1 BAG2 TIMP1 CDK17
Column: oncotarget-05-7342-s002.xlsx-Sheet1-Unnamed_10
Caption: test. The genes that make up of the various signatures can be found in **Supplemental Table 2**

Genes (31): CCNA2 ANAPC11 CDC25C CDCA3 CCNB1 CCNB2 BRCA2 CASP8AP2 NCAPH BRCA1 CD34 BIRC5 ANGPTL2 CBX2 CDC45 CCNF CDCA8 ASF1B CDCA7 CDK2 CDCA5 ANAPC5 ANLN AEBP2 BUB1 ATM ANP32B UPP1 CDC6 CBX5 CDC20
Column: oncotarget-05-7342-s002.xlsx-Sheet1-Unnamed_11
Caption: test. The genes that make up of the various signatures can be found in **Supplemental Table 2**

Genes (31): MCM6 MCM4 HMGA1 RRM1 RRM2 E2F2 RPA3 TYMS RFC3 ORC6 MCM3 UPP1 H1-10 CDC6 MCM2 CCNA2 MSH2 CCND1 CCNE2 MCM5 CENPA CDC25A H2AC1 MCM7 EGR1 ORC1 H1-2 POLA1 E2F8 CKS1B TK1
Column: oncotarget-05-7342-s002.xlsx-Sheet1-Unnamed_12
Caption: test. The genes that make up of the various signatures can be found in **Supplemental Table 2**

Paper: PMC4202127
